Paper: PMC7308547
Gene lists read by software from the paper's tables and supplementary files (Rummagene). Names were converted to human gene symbols, whatever the organism studied; row order is not kept.

Column: fgene-11-00595.nxml--Gene_list
Caption: several variants associated with endurance athlete status, but none reached GWAS level of significance. **Table 2**  Top GWAS SNPs associated with endurance athlete status from the discovery studyCYFIP1LOC102724945NR1H3UGT1A10C5MYBPC3GRID2none
Genes (6): C5, GRID2, NR1H3, CYFIP1, MYBPC3, UGT1A10
